Paper: PMC12092810
Source: Rummagene, which extracts columns of genes from supplementary tables. Genes are given as human symbols even where the study used another organism, and not in the table's order.

Column: 44276_2025_145_MOESM5_ESM.docx-0-ABL1
Genes (17): ARAF, BAP1, CCND1, CREBBP, EGFR, EZH2, FGFR4, IDH1, KDM6A, MAP2K4, MSH2, NFE2L2, NTRK1, RAC1, SETBP1, STAT3, XPC

Column: 44276_2025_145_MOESM5_ESM.docx-0-ACTN4
Genes (17): ARID1A, BARD1, CD274, CRKL, ENO1, FANCA, FH, IDH2, KDR, MAP3K1, MSH6, NOTCH1, NTRK2, PIK3R2, RAC2, SETD2, STK11

Column: 44276_2025_145_MOESM5_ESM.docx-0-AKT1
Genes (17): ARID2, BCL2L11, CD79B, CSF1R, EP300, FANCD2, FLT3, IGF1R, KEAP1, MAP3K4, MTOR, NOTCH2, NTRK3, PMS2, RAD51C, SMAD4, TERT

Column: 44276_2025_145_MOESM5_ESM.docx-0-AKT2
Genes (17): ASXL1, BRAF, CDH1, CTNNB1, EPCAM, FANCE, GNA11, IGF2, KIT, MDM2, MYC, NOTCH3, PALB2, POLD1, RAF1, SMARCA4, TP53

Column: 44276_2025_145_MOESM5_ESM.docx-0-AKT3
Genes (17): ATM, BRCA1, CDK12, CUL3, ERBB2, FBXW7, GNAQ, IL7R, KMT2D, MDM4, MYCN, NPM1, PBRM1, POLE, RB1, SMARCB1, TSC1

Column: 44276_2025_145_MOESM5_ESM.docx-0-ALK
Genes (17): ATRX, BRCA2, CDK4, DDR2, ERBB3, FGFR1, GNAS, JAK1, KRAS, MED12, MYD88, NRAS, PDGFRA, PRKCI, RET, SMO, TSC2

Column: 44276_2025_145_MOESM5_ESM.docx-0-APC
Genes (17): AXIN1, BRIP1, CDKN2A, DNMT3A, ERBB4, FGFR2, GRIN2A, JAK2, MAP2K1, MET, NF1, NRG1, PDGFRB, PTCH1, RHOA, SPOP, VHL

Column: 44276_2025_145_MOESM5_ESM.docx-0-AR
Genes (17): AXL, CARD11, CHEK2, ECT2L, ESR1, FGFR3, HRAS, JAK3, MAP2K2, MLH1, NF2, NT5C2, PIK3CA, PTEN, ROS1, SRC, WT1
